Paper: PMC11272123
Gene lists read by software from the paper's tables and supplementary files (Rummagene). Names were converted to human gene symbols, whatever the organism studied; row order is not kept.

Column: aging-16-206008-s001.pdf-0-HOXB2
Genes (21): HOXB5, HOXB3, HOXC11, HOXC8, HOXC12, HOXC9, HOXB9, HOXC5, HOXC6, HOXD13, HOXB6, HOXC13, HOXC10, HOXC4, HOXD11, HOXD12, HOXB7, HOXD1, HOXB4, HOXB8, HOXD10
